Gene lists read by software from the paper's tables and supplementary files (Rummagene). Names were converted to human gene symbols, whatever the organism studied; row order is not kept.

Genes (5): AIM2 NLRC4 NLRP1 NLRP10 NLRP3
Column: fimmu-14-1190388.pdf-1-Unnamed_1

Paper: PMC10266227
